Gene lists read by software from the paper's tables and supplementary files (Rummagene). Names were converted to human gene symbols, whatever the organism studied; row order is not kept.

Genes (1666): A1CF, AARS1, ABHD14A, ABL2, ABO, ACAP2, ACBD6, ACBD7, ACE, ACHE, ACP1, ACP2, ACP5, ACP6, ACYP2, ADA2, ADAM11, ADAM12, ADAM15, ADAM19, ADAM22, ADAM23, ADAMTS13, ADAMTS4, ADAMTS5, ADGRE2, ADGRE5, ADGRF1, ADGRF5, ADH1B, ADH4, ADH5, ADH7, ADIPOQ, ADM, ADSS2, AFM, AFP, AGER, AGFG1, AGRP, AGT, AHSA1, AHSG, AIF1, AIFM1, AIMP1, AKR1A1, AKR1B1, AKR1C1, AKR7A2, AKT2, ALCAM, ALDH3A1, ALDH3B1, ALDOA, ALKAL2, ALOX15B, ALPG, ALPI, ALPL, ALPP, AMBN, AMBP, AMELX, AMH, AMY1A, AMY2B, ANAPC7, ANG, ANGPT1, ANGPTL1, ANGPTL3, ANP32B, ANXA1, ANXA10, ANXA2, AOC1, AP1G2, AP4M1, APAF1, APBB2, APCS, APEX1, APLP2, APMAP, APOA1, APOA5, APOB, APOBEC3G, APOE, APOF, APOH, APOL1, APOM, ARF6, ARFGAP2, ARFIP1, ARFIP2, ARHGAP1, ARHGAP25, ARHGAP30, ARHGDIA, ARHGDIB, ARHGEF1, ARHGEF10, ARK2C, ARL1, ARL3, ARPP19, ARRB1, ARSB, ARSK, ART3, ART4, ASAH1, ASAP2, ASCC1, ASIP, ASMTL, ASPH, ASPN, ASPRV1, ATF6, ATP1A1, ATP1B2, ATP2A3, ATP4B, AURKB, AXIN2, AZGP1, AZU1, B2M, B3GALT6, B3GAT3, B3GLCT, B3GNT2, B3GNT8, B4GALT1, B4GALT2, B4GALT6, B4GAT1, BACH1, BATF3, BCAM, BCAN, BCAR3, BCHE, BCL10, BCL2L1, BDNF, BGLAP, BLVRA, BMP6, BMP7, BOC, BPI, BPIFA2, BPIFB1, BPNT2, BRD1, BRICD5, BST1, BTD, BTK, BTNL8, BUB1, C11orf68, C14orf93, C17orf78, C1GALT1C1, C1QBP, C1QC, C1QL1, C1QTNF1, C1QTNF3, C1QTNF5, C1QTNF9, C1R, C1RL, C1S, C1orf56, C2orf66, C3, C4BPA, C5, C5orf63, C6orf89, C7, C8orf33, C9, CA1, CA10, CA13, CA3, CA4, CA5A, CA6, CA8, CACNA2D3, CACYBP, CALB1, CALCOCO2, CAMK1, CAMK1D, CAMK2A, CAMK2B, CANX, CAPG, CARD19, CASP10, CASP3, CAST, CAT, CBFB, CBL, CBLN1, CBLN4, CBR1, CBR3, CBX5, CBX7, CCDC126, CCL1, CCL11, CCL14, CCL15, CCL16, CCL17, CCL18, CCL2, CCL21, CCL22, CCL23, CCL25, CCL27, CCL28, CCL3, CCL3L1, CCL4, CCL4L1, CCL5, CCL7, CCL8, CCN2, CCN4, CCN5, CCN6, CCNC, CCNH, CD109, CD14, CD163, CD177, CD200, CD200R1, CD200R1L, CD207, CD209, CD22, CD226, CD27, CD274, CD300A, CD300C, CD300E, CD33, CD34, CD36, CD3E, CD40LG, CD48, CD55, CD59, CD5L, CD63, CD7, CD84, CD8A, CDC25B, CDC42BPA, CDCP1, CDH11, CDH12, CDH13, CDH15, CDH3, CDH5, CDH7, CDHR1, CDHR5, CDKN1B, CDNF, CDON, CDSN, CEACAM1, CEL, CEMIP2, CEP57, CETN2, CFB, CFC1, CFH, CFHR1, CFHR4, CFHR5, CFI, CFL1, CFP, CGA, CGREF1, CHCHD10, CHGA, CHI3L1, CHI3L2, CHIC2, CHIT1, CHKB, CHL1, CHMP3, CHRDL2, CHST1, CHST11, CHST12, CHST15, CHST9, CILP, CIRBP, CKAP2, CKM, CLEC11A, CLEC12A, CLEC1B, CLEC2D, CLEC3B, CLEC4C, CLEC4E, CLEC5A, CLIC5, CLINT1, CLK2, CLMP, CLN5, CLPS, CMPK1, CNDP1, CNP, CNTFR, CNTN1, CNTN2, CNTN4, CNTN5, CNTNAP2, COA3, COCH, COL15A1, COL18A1, COL1A1, COL6A1, COL9A2, COLEC10, COLEC11, COLEC12, COLGALT1, COMMD7, COPS2, COX4I2, COX6C, COX8A, COXFA4L3, CP, CPA2, CPA4, CPB1, CPB2, CPM, CPNE1, CPQ, CPVL, CPXM1, CPZ, CRABP1, CREB3L4, CREG1, CRELD1, CRHBP, CRIPTO, CRISP2, CRISP3, CRISPLD2, CRKL, CRLF1, CROT, CRP, CRTAC1, CRTAM, CRYBB2, CRYZ, CRYZL1, CSF1, CSF2RB, CSF3, CSGALNACT2, CSK, CSMD1, CSMD2, CSNK1G2, CST1, CST2, CST3, CST4, CST5, CST6, CST7, CST8, CTBS, CTF1, CTRB1, CTRL, CTSA, CTSB, CTSC, CTSD, CTSF, CTSH, CTSS, CTSZ, CTXN3, CUZD1, CX3CL1, CXCL1, CXCL10, CXCL11, CXCL16, CXCL5, CXCL6, CYB5D2, CYTH2, CYTL1, DAPK2, DBNL, DCBLD2, DCK, DCUN1D5, DDX39B, DEAF1, DEFA1, DEFB1, DEFB104A, DEFB112, DEFB119, DEFB128, DEPP1, DHFR, DHX38, DHX8, DIMT1, DKK1, DKK2, DKK3, DKK4, DKKL1, DLK1, DLL1, DMPK, DNAJB11, DNAJB14, DNAJB2, DNAJB9, DNAJC17, DNAJC19, DNAJC30, DNER, DOCK9, DOK2, DPEP1, DPEP2, DPP4, DPP7, DPT, DRGX, DSC2, DSG1, DSG2, DTX3L, DUSP4, DUT, DVL2, DYNAP, DYNLL1, DYNLL2, DYNLRB1, EBI3, ECE1, ECH1, ECM1, EDAR, EDF1, EDN2, EFEMP1, EFNB1, EFNB3, EGF, EHBP1, EIF1AD, EIF1AX, EIF2B1, EIF3G, EIF3J, EIF4A3, EIF4B, EIF4E2, EIF5, EIF5A, ELAPOR2, ELAVL1, ELK1, ELK3, ELL, EMC1, EMC4, EMILIN3, ENDOU, ENG, ENO2, ENPP5, ENPP7, ENTPD1, ENTPD5, ENTREP1, EPHA1, EPHA2, EPHA5, EPHB2, EPHB3, EPHB6, EPYC, ERAP1, ERAP2, ERH, ERLEC1, ERLIN1, ERMAP, ERO1A, ERO1B, ERP44, ERVV-1, ESAM, ESD, ESR1, ESS2, ETHE1, EVA1C, EVI2B, EVL, EWSR1, EXOSC3, EXTL2, EZR, F10, F11, F13B, F5, F7, F8, FABP1, FAH, FAM107A, FAM151A, FAM163A, FAM171B, FAM174A, FAM177A1, FAM20A, FAM241B, FAM3B, FAM3D, FARS2, FAS, FBLN1, FBP1, FCER2, FCGR2B, FCGR3B, FCN1, FCN2, FCN3, FCRL1, FCRL3, FCRL4, FCRL6, FETUB, FGF16, FGF19, FGF2, FGF23, FGF7, FGF8, FGFBP3, FGFR3, FGL1, FGR, FHIT, FJX1, FKBP14, FKBP6, FKBP7, FLNA, FLRT2, FLRT3, FLT3, FLT4, FMOD, FN1, FNDC5, FOXJ2, FRK, FRZB, FST, FSTL1, FSTL4, FTCD, FURIN, FUT3, FUT5, FUT8, FUT9, GAA, GABARAPL1, GABARAPL2, GABBR2, GAL, GALNT16, GALP, GBP6, GC, GCA, GCG, GCK, GCNT4, GDF11, GDF15, GDF5, GDI2, GEM, GFRA1, GFRA2, GFRAL, GGA1, GGA3, GGH, GHR, GJA1, GKN2, GLCE, GLO1, GLRX2, GLT8D1, GLTPD2, GMFG, GNAI3, GNLY, GNMT, GNPDA1, GNPNAT1, GNPTG, GNRH1, GNRH2, GOLM1, GORAB, GOSR1, GOT1, GP1BA, GP5, GP6, GPC1, GPC5, GPC6, GPD1L, GPHA2, GPI, GPNMB, GPR135, GPX7, GRAMD1C, GRB14, GRB2, GRB7, GRID2, GRK2, GRN, GRP, GSN, GSTA1, GSTA4, GSTM1, GSTM3, GSTO1, GSTP1, GTF2I, GUCA1A, GXYLT1, GZMB, GZMM, H1-10, H6PD, HAAO, HAVCR1, HAVCR2, HBEGF, HBQ1, HBZ, HDGF, HDHD2, HDLBP, HEMK2, HGF, HGFAC, HIBCH, HJV, HK1, HK2, HMGB1, HMGB2, HMGB3, HMGN1, HMOX2, HNF4A, HNRNPA2B1, HNRNPAB, HNRNPC, HNRNPDL, HNRNPM, HP, HPGD, HPGDS, HPSE, HPX, HRG, HS6ST1, HSD17B14, HSP90B1, HSPA1L, HSPA6, HSPB1, HTATIP2, IBSP, ICAM1, ICAM2, ICAM5, ICOS, ICOSLG, IDO1, IDUA, IFI16, IFIT3, IFNAR1, IFNGR1, IFNLR1, IGBP1, IGDCC3, IGDCC4, IGF1, IGF1R, IGF2R, IGFBP1, IGFBP3, IGFBP5, IGFBP7, IGFL3, IGFL4, IGFLR1, IGLL1, IL10RB, IL11RA, IL12B, IL12RB1, IL12RB2, IL13RA1, IL15RA, IL16, IL17RA, IL17RB, IL17RD, IL18, IL18R1, IL18RAP, IL19, IL1B, IL1R1, IL1R2, IL1RAP, IL1RN, IL2, IL21, IL22RA1, IL23R, IL25, IL27, IL27RA, IL31, IL33R, IL34, IL36A, IL36R, IL37, IL3RA, IL5, IL5RA, IL6R, IL6ST, IL7, IL7R, IMPDH1, IMPDH2, ING1, INHBC, INPP5B, INSR, IRAG1, IRF2, ISG15, ISLR2, ISM1, ISOC1, IST1, ITIH1, ITIH2, ITIH3, ITIH5, ITM2A, ITPRIPL1, ITSN1, JAG1, JAK2, JAKMIP3, JAM2, JAM3, JAML, KAT6A, KCNAB2, KCNIP1, KDR, KIAA0040, KIAA1549L, KIAA2013, KIF16B, KIN, KITLG, KLHL13, KLK10, KLK11, KLK12, KLK13, KLK14, KLK6, KLK7, KLK8, KLKB1, KLRB1, KLRC3, KMT2C, KMT2D, KNG1, KRTAP2-4, KRTDAP, KYAT3, KYNU, LAG3, LAMA4, LAMC2, LAMTOR3, LANCL1, LBP, LCK, LCMT1, LCN10, LCP1, LCT, LDHB, LDLR, LDOC1, LEAP2, LECT2, LEMD1, LEPR, LGALS2, LGALS3, LGALS3BP, LGALS4, LGALS7, LGALS9, LGMN, LHB, LIF, LIFR, LILRA3, LILRA4, LILRA5, LILRA6, LILRB1, LILRB2, LILRB4, LILRB5, LIPN, LMAN2L, LMNB1, LOC102724197, LONP1, LPA, LPCAT2, LPO, LRIG3, LRP1, LRP11, LRP12, LRP1B, LRP8, LRPAP1, LRPPRC, LRRC15, LRRC19, LRRC4C, LRRK2, LRRN1, LRTM2, LSAMP, LTBR, LTF, LY6G6C, LY9, LYG1, LYN, LYVE1, LYZ, LYZL2, M6PR, MAD1L1, MAGEA10, MAGEA3, MAN1A2, MAN1B1, MAN1C1, MAN2B2, MANBA, MANEA, MANF, MANSC1, MANSC4, MAP2K1, MAP2K2, MAP2K3, MAP2K4, MAP3K3, MAPK1, MAPK13, MAPK14, MAPK3, MAPK8, MAPKAPK2, MAPKAPK3, MAPKAPK5, MASP1, MATN4, MBL2, MCAM, MCEMP1, MCFD2, MCTS1, MDH1, MED1, MED4, MET, METAP2, METTL1, METTL24, MFAP2, MFGE8, MGA, MGAT2, MGAT4B, MGP, MIA, MICALL2, MIF, MILR1, MINPP1, MLN, MMP1, MMP10, MMP12, MMP3, MMP7, MMP8, MMP9, MMRN2, MPG, MPL, MPO, MPZ, MRC2, MRM3, MRPL33, MSLN, MSMB, MSR1, MST1, MT1F, MTHFS, MTPAP, MTRF1L, MUC1, MUC16, MUL1, MXRA7, MYCT1, MYORG, NAAA, NAALAD2, NADK, NAGK, NAGPA, NAMPT, NAP1L2, NAPB, NAT1, NAT14, NBR1, NCAM1, NCAM2, NCF2, NCR1, NDC80, NDRG4, NDUFB4, NDUFS4, NEGR1, NELL1, NEO1, NFASC, NFE2L1, NGFR, NHLRC3, NID1, NID2, NISCH, NLGN2, NMB, NME1, NME2, NMRAL1, NMT1, NOG, NOTCH1, NPC2, NPFF, NPIPB3, NPLOC4, NPNT, NPPB, NPTX1, NPTX2, NPTXR, NPW, NQO1, NQO2, NR1D2, NR1H2, NR3C2, NRBP1, NRCAM, NRP1, NRP2, NRSN1, NRXN1, NRXN3, NSDHL, NSG2, NT5C, NTM, NTMT1, NTN1, NTN4, NTNG1, NTRK3, NUCLEOLIN, NUDC, NUDT12, NUDT16L1, NUDT9, NXF1, NXT1, OAF, OAS1, OBP2B, OCIAD1, OCRL, OLA1, OLFM1, OLFM2, OPALIN, ORM1, OSBPL11, OSCAR, OSM, OSMR, OXT, PABPC3, PABPC4, PAFAH1B2, PAK4, PAM, PARK7, PARP16, PATE4, PAXIP1, PCBD1, PCBP1, PCDH10, PCDH9, PCDHA7, PCDHB10, PCDHB2, PCDHB4, PCDHGC5, PCOLCE, PCOLCE2, PCSK1, PCSK7, PCSK9, PCYOX1, PCYOX1L, PDCD1LG2, PDCD5, PDCL2, PDE5A, PDGFA, PDGFB, PDGFD, PDGFRA, PDGFRB, PDGFRL, PDIA3, PDIA5, PDK1, PDLIM4, PDRG1, PDZK1IP1, PEAR1, PEBP1, PENK, PEX39, PF4V1, PFDN5, PGF, PGK1, PGLYRP1, PGLYRP2, PGM1, PGRMC2, PI3, PIANP, PIGR, PIK3C2A, PIK3CG, PILRA, PIM1, PIN4, PIP, PIR, PKDCC, PKLR, PLA2G12B, PLA2G2A, PLA2R1, PLAAT4, PLAT, PLAU, PLAUR, PLCG1, PLEKHA7, PLG, PLXNA1, PLXNB2, PLXNC1, PMEL, PMEPA1, PMP2, PMVK, PNKP, PNLIPRP1, PNLIPRP2, PNP, POFUT1, POFUT2, POFUT3, POGLUT1, POGLUT3, POLR1C, POMC, POMGNT2, PON1, POSTN, PPA1, PPBP, PPIA, PPID, PPIE, PPIH, PPIL1, PPIL2, PPP2R3A, PPT1, PPY, PRB4, PRCP, PRDM1, PRDX6, PRELP, PREP, PRH1, PRKACA, PRKAR1B, PRKCB, PRKCI, PRKCSH, PRLR, PROC, PROK2, PRRG1, PRSS2, PRSS22, PRSS27, PRSS57, PRTN3, PRXL2A, PSAP, PSAPL1, PSD, PSD2, PSG3, PSG4, PSG5, PSMA1, PSMB1, PSMD5, PSME1, PTEN, PTGDS, PTGFRN, PTGR1, PTHLH, PTK2B, PTN, PTPN1, PTPN11, PTPN4, PTPN7, PTPN9, PTPRH, PTPRU, PUF60, PXDN, PXYLP1, PYGL, PYY, PZP, QDPR, QPCT, QPCTL, QSOX1, QSOX2, RAB14, RAB35, RAB6B, RABEPK, RAC3, RAD23B, RAD51, RAD51D, RAET1E, RAP1GAP, RARRES1, RARRES2, RASA1, RBM23, RBM24, RBM3, RBM39, RBP4, RBP7, RCAN1, RDH16, RECQL, REG1A, REG3G, REG4, RELB, RELL1, RELT, RET, RETN, RFESD, RFK, RFNG, RFXAP, RGMA, RGMB, RGS18, RGS19, RGS8, RHOA, RHPN2, RIC3, RIDA, RIGI, RLBP1, RMDN1, RNASE1, RNASE2, RNASE3, RNASE4, RNASE6, RNF128, RNF13, RNF8, RNPEP, ROR1, RPE, RPIA, RPL30, RPN1, RPRD1A, RPS27A, RPS3, RPS3A, RPS4X, RPS6KA6, RPS7, RPSA, RRM1, RRM2B, RSPO3, RSPO4, RTN4R, RUNX3, S100A11, S100A12, S100A13, S100A4, S100A5, S100A6, S100A7, S100A9, SAA1, SAP18, SCARA5, SCARF1, SCARF2, SCG3, SCIN, SCMH1, SCP2D1, SCUBE1, SEC11C, SEC13, SECTM1, SEL1L2, SELE, SELENOS, SELL, SELP, SELPLG, SEMA3A, SEMA3B, SEMA3C, SEMA3E, SEMA3G, SEMA4C, SEMA4D, SEMA5A, SEMA6A, SEMG1, SEMG2, SEPHS1, SEPTIN10, SERAC1, SERPINA1, SERPINA10, SERPINA11, SERPINA12, SERPINA3, SERPINA4, SERPINA9, SERPIND1, SERPINE1, SERPINE2, SERPINF1, SERPINF2, SERPING1, SF1, SFRP2, SFRP4, SFTPB, SFTPD, SGCB, SH2D1A, SH3BP2, SHANK3, SHBG, SHC1, SHISA3, SHMT1, SIGIRR, SIGLEC10, SIGLEC11, SIGLEC12, SIGLEC14, SIGLEC6, SIGLEC7, SIGLEC8, SIGLEC9, SIRPA, SIRPB1, SIRPB2, SIRPG, SIRT2, SIRT5, SKIL, SLAMF7, SLC14A2, SLC22A16, SLC27A2, SLC35G2, SLC5A8, SLC6A14, SLC9B2, SLITRK3, SLURP1, SMAD2, SMAD4, SMAP1, SMC3, SMIM9, SMOC1, SMPD1, SMPDL3A, SMR3A, SNAP25, SNCA, SNRPA, SNRPF, SNU13, SOCS3, SOD2, SOD3, SPACA3, SPACA7, SPARC, SPARCL1, SPATA20, SPG21, SPINK1, SPINK2, SPINK5, SPINK6, SPINT1, SPINT2, SPINT3, SPOCK1, SPOCK2, SPOCK3, SPON1, SPON2, SPRING1, SPTAN1, SRL, SRSF7, SSMEM1, SSU72, ST3GAL1, ST3GAL6, ST6GALNAC1, ST6GALNAC2, ST6GALNAC3, ST6GALNAC6, STAB2, STAR, STAT1, STAT3, STAT6, STAU1, STAU2, STIM1, STK16, STK17B, STMN2, STMN3, STMN4, STOM, STX10, STX1A, STX2, STX7, STX8, SULF2, SULT1E1, SULT2A1, SUMF1, SUMO3, SUN3, SURF1, SUSD2, SVEP1, SWAP70, SYNCRIP, SYNE2, SYT11, SYTL4, TAC1, TAPBPL, TAX1BP3, TBCA, TBCE, TCN1, TCN2, TEK, TEPSIN, TEX29, TF, TFF1, TFPI, TFRC, TGFB1, TGFB3, TGFBI, THBS2, THBS4, THSD1, THYN1, TIE1, TIGAR, TIMP1, TIMP2, TIMP3, TIMP4, TIRAP, TKT, TLL1, TLN2, TMED10, TMEM106B, TMEM132A, TMEM132B, TMEM132C, TMEM132D, TMEM190, TMEM230, TMEM59L, TMEM87B, TMIE, TMPO, TMPRSS11D, TNC, TNFAIP6, TNFRSF10B, TNFRSF11A, TNFRSF11B, TNFRSF19, TNFRSF1B, TNFRSF6B, TNFSF11, TNFSF14, TNFSF8, TNNI3, TNS2, TOLLIP, TOM1L1, TOR1AIP1, TP53, TP53I11, TPI1, TPM2, TPPP2, TPSG1, TPST1, TPST2, TPT1, TRA2B, TREM1, TREM2, TREML1, TREML2, TREML4, TSNARE1, TST, TTL, TXLNA, TXNDC12, TXNDC15, TXNDC5, TXNRD1, TYK2, TYMP, TYRO3, UBASH3B, UBB, UBE2D4, UBE2I, UBE2N, UBL4A, UBQLN4, UCMA, UFC1, UFM1, UGT1A6, UGT2A1, ULBP3, UNC5C, UNC5D, UNC93B1, UPK3BL1, UROS, USP21, USP8, UST, UXS1, VAPA, VARS1, VAV1, VCAM1, VCY, VEGFA, VEGFC, VIT, VPS29, VPS4A, VPS4B, VSIG2, VSIR, VTI1B, VTN, VWA2, VWC2, VWF, WARS1, WDR1, WFDC1, WFDC3, WFDC5, WFIKKN1, WFIKKN2, WSCD2, XCL1, XG, XPNPEP2, XRCC4, XXYLT1, YBX2, YWHAZ, ZAP70, ZG16B, ZNF175, ZNF18, ZNF276, ZP4
Column: Table_2.csv--Protein_INFO

Genes (1662): A1CF, AARS1, ABHD14A, ABL2, ABO, ACAP2, ACBD6, ACBD7, ACE, ACHE, ACP1, ACP2, ACP5, ACP6, ACYP2, ADA2, ADAM11, ADAM12, ADAM15, ADAM19, ADAM22, ADAM23, ADAMTS13, ADAMTS4, ADAMTS5, ADGRE2, ADGRE5, ADGRF1, ADGRF5, ADH1B, ADH4, ADH5, ADH7, ADIPOQ, ADM, ADSS2, AFM, AFP, AGER, AGFG1, AGRP, AGT, AHSA1, AHSG, AIF1, AIFM1, AIMP1, AKR1A1, AKR1B1, AKR1C1, AKR7A2, AKT2, ALCAM, ALDH3A1, ALDH3B1, ALDOA, ALKAL2, ALOX15B, ALPG, ALPI, ALPL, ALPP, AMBN, AMBP, AMELX, AMH, AMY1A, AMY2B, ANAPC7, ANG, ANGPT1, ANGPTL1, ANGPTL3, ANP32B, ANXA1, ANXA10, ANXA2, AOC1, AP1G2, AP4M1, APAF1, APBB2, APCS, APEX1, APLP2, APMAP, APOA1, APOA5, APOB, APOBEC3G, APOE, APOF, APOH, APOL1, APOM, ARF6, ARFGAP2, ARFIP1, ARFIP2, ARHGAP1, ARHGAP25, ARHGAP30, ARHGDIA, ARHGDIB, ARHGEF1, ARHGEF10, ARK2C, ARL1, ARL3, ARPP19, ARRB1, ARSB, ARSK, ART3, ART4, ASAH1, ASAP2, ASCC1, ASIP, ASMTL, ASPH, ASPN, ASPRV1, ATF6, ATP1A1, ATP1B2, ATP2A3, ATP4B, AURKB, AXIN2, AZGP1, AZU1, B2M, B3GALT6, B3GAT3, B3GLCT, B3GNT2, B3GNT8, B4GALT1, B4GALT2, B4GALT6, B4GAT1, BACH1, BATF3, BCAM, BCAN, BCAR3, BCHE, BCL10, BCL2L1, BDNF, BGLAP, BLVRA, BMP6, BMP7, BOC, BPI, BPIFA2, BPIFB1, BPNT2, BRD1, BRICD5, BST1, BTD, BTK, BTNL8, BUB1, C11orf68, C14orf93, C17orf78, C1GALT1C1, C1QBP, C1QC, C1QL1, C1QTNF1, C1QTNF3, C1QTNF5, C1QTNF9, C1R, C1RL, C1S, C1orf56, C2orf66, C3, C4BPA, C5, C5orf63, C6orf89, C7, C8orf33, C9, CA1, CA10, CA13, CA3, CA4, CA5A, CA6, CA8, CACNA2D3, CACYBP, CALB1, CALCOCO2, CAMK1, CAMK1D, CAMK2A, CAMK2B, CANX, CAPG, CARD19, CASP10, CASP3, CAST, CAT, CBFB, CBL, CBLN1, CBLN4, CBR1, CBR3, CBX5, CBX7, CCDC126, CCL1, CCL11, CCL14, CCL16, CCL17, CCL18, CCL2, CCL21, CCL22, CCL23, CCL25, CCL27, CCL28, CCL3, CCL3L3, CCL4, CCL5, CCL7, CCL8, CCN2, CCN3, CCN4, CCN5, CCN6, CCNC, CCNH, CD109, CD14, CD163, CD177, CD200, CD200R1, CD200R1L, CD207, CD209, CD22, CD226, CD27, CD274, CD300A, CD300C, CD300E, CD33, CD34, CD36, CD3E, CD40LG, CD48, CD55, CD59, CD5L, CD63, CD7, CD84, CD8A, CDC25B, CDC42BPA, CDCP1, CDH11, CDH12, CDH13, CDH15, CDH3, CDH5, CDH7, CDHR1, CDHR5, CDKN1B, CDNF, CDON, CDSN, CEACAM1, CEL, CEMIP2, CEP57, CETN2, CFB, CFC1, CFH, CFHR1, CFHR4, CFHR5, CFI, CFL1, CFP, CGA, CGREF1, CHCHD10, CHGA, CHI3L1, CHI3L2, CHIC2, CHIT1, CHKB, CHL1, CHMP3, CHRDL2, CHST1, CHST11, CHST12, CHST15, CHST9, CILP, CIRBP, CKAP2, CKM, CLEC11A, CLEC12A, CLEC1B, CLEC2D, CLEC3B, CLEC4C, CLEC4E, CLEC5A, CLIC5, CLINT1, CLK2, CLMP, CLN5, CLPS, CMPK1, CNDP1, CNTFR, CNTN1, CNTN2, CNTN4, CNTN5, CNTNAP2, COA3, COCH, COL15A1, COL18A1, COL1A1, COL6A1, COL9A2, COLEC10, COLEC11, COLEC12, COLGALT1, COMMD7, COPS2, COX4I2, COX6C, COX8A, COXFA4L3, CP, CPA2, CPA4, CPB1, CPB2, CPM, CPNE1, CPQ, CPVL, CPXM1, CPZ, CRABP1, CREB3L4, CREG1, CRELD1, CRHBP, CRIPTO, CRISP2, CRISP3, CRISPLD2, CRKL, CRLF1, CROT, CRP, CRTAC1, CRTAM, CRYBB2, CRYZ, CRYZL1, CSF1, CSF2RB, CSF3, CSGALNACT2, CSK, CSMD1, CSMD2, CSNK1G2, CST1, CST2, CST3, CST4, CST5, CST6, CST7, CST8, CTBS, CTF1, CTRB1, CTRL, CTSA, CTSB, CTSC, CTSD, CTSF, CTSH, CTSS, CTSZ, CTXN3, CUZD1, CX3CL1, CXCL1, CXCL10, CXCL11, CXCL16, CXCL5, CXCL6, CYB5D2, CYTH2, CYTL1, DAPK2, DBNL, DCBLD2, DCK, DCUN1D5, DDX39B, DEAF1, DEFA1, DEFB1, DEFB104A, DEFB112, DEFB119, DEFB128, DEPP1, DHFR, DHX38, DHX8, DIMT1, DKK1, DKK2, DKK3, DKK4, DKKL1, DLK1, DLL1, DMPK, DNAJB11, DNAJB14, DNAJB2, DNAJB9, DNAJC17, DNAJC19, DNAJC30, DNER, DOCK9, DOK2, DPEP1, DPEP2, DPP4, DPP7, DPT, DRGX, DSC2, DSG1, DSG2, DTX3L, DUSP13B, DUSP4, DUT, DVL2, DYNAP, DYNLL1, DYNLL2, DYNLRB1, EBI3, ECE1, ECH1, ECM1, EDAR, EDF1, EDN2, EFEMP1, EFNB1, EFNB3, EGF, EHBP1, EIF1AD, EIF1AX, EIF2B1, EIF3G, EIF3J, EIF4A3, EIF4B, EIF4E2, EIF5, EIF5A, ELAPOR2, ELAVL1, ELK1, ELK3, ELL, EMC1, EMC4, EMILIN3, ENDOU, ENG, ENO2, ENPP5, ENPP7, ENTPD1, ENTPD5, ENTREP1, EPHA1, EPHA2, EPHA5, EPHB2, EPHB3, EPYC, ERAP1, ERAP2, ERH, ERLEC1, ERLIN1, ERMAP, ERO1A, ERO1B, ERP44, ERVV-1, ESAM, ESD, ESR1, ESS2, ETHE1, EVA1C, EVI2B, EVL, EWSR1, EXOSC3, EXTL2, EZR, F10, F11, F13B, F5, F7, F8, FABP1, FAH, FAM107A, FAM151A, FAM163A, FAM171B, FAM174A, FAM177A1, FAM20A, FAM241B, FAM3B, FAM3D, FARS2, FAS, FBLN1, FBP1, FCER2, FCGR2B, FCGR3B, FCN1, FCN2, FCN3, FCRL1, FCRL3, FCRL4, FCRL6, FETUB, FGF16, FGF19, FGF2, FGF23, FGF7, FGF8, FGFBP3, FGFR3, FGL1, FGR, FHIT, FJX1, FKBP14, FKBP6, FKBP7, FLNA, FLRT2, FLRT3, FLT3, FLT4, FMOD, FN1, FNDC5, FOLH1, FOXJ2, FRK, FRZB, FST, FSTL1, FSTL4, FTCD, FURIN, FUT3, FUT5, FUT8, FUT9, GAA, GABARAPL1, GABARAPL2, GABBR2, GAL, GALNT16, GALP, GBP6, GC, GCA, GCG, GCK, GCNT4, GDF11, GDF15, GDF5, GDI2, GEM, GFRA1, GFRA2, GFRAL, GGA1, GGA3, GGH, GHR, GJA1, GKN2, GLCE, GLO1, GLRX2, GLT8D1, GLTPD2, GMFG, GNAI3, GNLY, GNMT, GNPDA1, GNPNAT1, GNPTG, GNRH1, GNRH2, GOLM1, GORAB, GOSR1, GOT1, GP1BA, GP5, GP6, GPC1, GPC5, GPC6, GPD1L, GPHA2, GPI, GPNMB, GPR135, GPX7, GRAMD1C, GRB14, GRB2, GRB7, GRID2, GRK2, GRN, GRP, GSN, GSTA1, GSTA4, GSTM1, GSTM3, GSTO1, GSTP1, GTF2I, GUCA1A, GXYLT1, GZMB, GZMM, H1-10, H6PD, HAAO, HAVCR1, HAVCR2, HBEGF, HBQ1, HBZ, HDGF, HDHD2, HDLBP, HEMK2, HGF, HGFAC, HIBCH, HJV, HK1, HK2, HMGB1, HMGB2, HMGB3, HMGN1, HMOX2, HNF4A, HNRNPA2B1, HNRNPAB, HNRNPC, HNRNPDL, HNRNPM, HP, HPGD, HPGDS, HPSE, HPX, HRG, HS6ST1, HSD17B14, HSP90B1, HSPA1L, HSPA6, HSPB1, HTATIP2, IBSP, ICAM1, ICAM2, ICAM5, ICOS, ICOSLG, IDO1, IDUA, IFI16, IFIT3, IFNAR1, IFNGR1, IFNLR1, IGBP1, IGDCC3, IGDCC4, IGF1, IGF1R, IGF2R, IGFBP1, IGFBP3, IGFBP5, IGFBP7, IGFL3, IGFL4, IGFLR1, IGLL1, IL10RB, IL11RA, IL12B, IL12RB1, IL12RB2, IL13RA1, IL15RA, IL16, IL17RA, IL17RB, IL17RD, IL18, IL18R1, IL18RAP, IL19, IL1B, IL1R1, IL1R2, IL1RAP, IL1RN, IL2, IL21, IL22RA1, IL23R, IL25, IL27, IL27RA, IL31, IL33R, IL34, IL36A, IL36R, IL37, IL3RA, IL5, IL5RA, IL6R, IL6ST, IL7, IL7R, IMPDH1, IMPDH2, ING1, INHBC, INPP5B, INSR, IRAG1, IRF2, ISG15, ISLR2, ISM1, ISOC1, IST1, ITIH1, ITIH2, ITIH3, ITIH5, ITM2A, ITPRIPL1, ITSN1, JAG1, JAK2, JAKMIP3, JAM2, JAM3, JAML, KAT6A, KCNAB2, KCNIP1, KDR, KIAA0040, KIAA1549L, KIAA2013, KIF16B, KIN, KITLG, KLHL13, KLK10, KLK11, KLK12, KLK13, KLK14, KLK6, KLK7, KLK8, KLKB1, KLRB1, KLRC3, KMT2C, KMT2D, KNG1, KRTAP2-4, KRTDAP, KYAT3, KYNU, LAG3, LAMA4, LAMC2, LAMTOR3, LANCL1, LBP, LCK, LCMT1, LCN10, LCP1, LCT, LDHB, LDLR, LDOC1, LEAP2, LECT2, LEMD1, LEPR, LGALS2, LGALS3, LGALS3BP, LGALS4, LGALS7, LGALS9, LGMN, LHB, LIF, LIFR, LILRA4, LILRA5, LILRA6, LILRB1, LILRB2, LILRB4, LILRB5, LIPN, LMAN2L, LMNB1, LONP1, LPA, LPCAT2, LPO, LRIG3, LRP1, LRP11, LRP12, LRP1B, LRP8, LRPAP1, LRPPRC, LRRC15, LRRC19, LRRC4C, LRRK2, LRRN1, LRTM2, LSAMP, LTBR, LTF, LY6G6C, LY9, LYG1, LYN, LYVE1, LYZ, LYZL2, M6PR, MAD1L1, MAGEA10, MAGEA3, MAN1A2, MAN1B1, MAN1C1, MAN2B2, MANBA, MANEA, MANSC1, MANSC4, MAP2K1, MAP2K2, MAP2K3, MAP2K4, MAP3K3, MAPK1, MAPK13, MAPK14, MAPK3, MAPK8, MAPKAPK2, MAPKAPK3, MAPKAPK5, MASP1, MATN4, MBL2, MCAM, MCEMP1, MCFD2, MCTS1, MDH1, MED1, MED4, MET, METAP2, METTL1, METTL24, MFAP2, MFGE8, MGA, MGAT2, MGAT4B, MGP, MIA, MICALL2, MIF, MILR1, MINPP1, MLN, MMP1, MMP10, MMP12, MMP3, MMP7, MMP8, MMP9, MMRN2, MPG, MPL, MPO, MPZ, MRC2, MRM3, MRPL33, MSLN, MSMB, MSR1, MST1, MT1F, MTHFS, MTPAP, MTRF1L, MUC1, MUC16, MUL1, MXRA7, MYCT1, MYORG, NAAA, NAALAD2, NADK, NAGK, NAGPA, NAMPT, NAP1L2, NAPB, NAT1, NAT14, NBR1, NCAM1, NCAM2, NCF2, NCR1, NDC80, NDRG4, NDUFB4, NDUFS4, NEGR1, NELL1, NEO1, NFASC, NFE2L1, NGFR, NHLRC3, NID1, NID2, NISCH, NLGN2, NMB, NME1, NME2, NMRAL1, NMT1, NOG, NOTCH1, NPC2, NPFF, NPIPB4, NPLOC4, NPNT, NPPB, NPTX1, NPTX2, NPTXR, NPW, NQO1, NQO2, NR1D2, NR1H2, NR3C2, NRBP1, NRCAM, NRP1, NRP2, NRSN1, NRXN1, NRXN3, NSDHL, NSG2, NT5C, NTM, NTMT1, NTN1, NTN4, NTNG1, NTRK3, NUCLEOLIN, NUDC, NUDT12, NUDT16L1, NUDT9, NXF1, NXT1, OAF, OAS1, OBP2B, OCIAD1, OCRL, OLA1, OLFM1, OLFM2, OPALIN, ORM1, OSBPL11, OSCAR, OSM, OSMR, OXT, PABPC3, PABPC4, PAFAH1B2, PAK4, PALS2, PAM, PARK7, PARP16, PATE4, PAXIP1, PCBD1, PCBP1, PCDH10, PCDH9, PCDHA7, PCDHB10, PCDHB2, PCDHB4, PCDHGC5, PCOLCE, PCOLCE2, PCSK1, PCSK7, PCSK9, PCYOX1, PCYOX1L, PDCD1LG2, PDCD5, PDCL2, PDE5A, PDGFA, PDGFB, PDGFD, PDGFRA, PDGFRB, PDGFRL, PDIA3, PDIA5, PDK1, PDLIM4, PDRG1, PDXK, PDZK1IP1, PEAR1, PEBP1, PENK, PEX39, PF4V1, PFDN5, PGF, PGK1, PGLYRP1, PGLYRP2, PGM1, PGRMC2, PI3, PIANP, PIGR, PIK3C2A, PIK3CG, PILRA, PIM1, PIN4, PIP, PIR, PKDCC, PKLR, PLA2G12B, PLA2G2A, PLA2R1, PLAAT4, PLAT, PLAU, PLAUR, PLCG1, PLEKHA7, PLG, PLXNA1, PLXNB2, PLXNC1, PMEL, PMEPA1, PMP2, PMVK, PNKP, PNLIPRP1, PNLIPRP2, PNP, POFUT1, POFUT2, POFUT3, POGLUT1, POGLUT3, POLR1C, POMC, POMGNT2, PON1, POSTN, PPA1, PPBP, PPIA, PPID, PPIE, PPIH, PPIL1, PPIL2, PPP2R3A, PPT1, PPY, PRB4, PRCP, PRDM1, PRDX6, PRELP, PREP, PRH1, PRKACA, PRKAR1B, PRKCB, PRKCI, PRKCSH, PRLR, PROC, PROK2, PRRG1, PRSS2, PRSS22, PRSS27, PRSS57, PRTN3, PRXL2A, PSAP, PSAPL1, PSD, PSD2, PSG3, PSG4, PSG5, PSMA1, PSMB1, PSMD5, PSME1, PTEN, PTGDS, PTGFRN, PTGR1, PTHLH, PTK2B, PTN, PTPN1, PTPN11, PTPN4, PTPN7, PTPN9, PTPRH, PTPRU, PUF60, PXDN, PXYLP1, PYGL, PYY, PZP, QDPR, QPCT, QPCTL, QSOX1, QSOX2, RAB14, RAB35, RAB6B, RABEPK, RAC3, RAD23B, RAD51, RAD51D, RAET1E, RAP1GAP, RARRES1, RARRES2, RASA1, RBM23, RBM24, RBM3, RBM39, RBP4, RBP7, RCAN1, RDH16, RECQL, REG1A, REG3G, REG4, RELB, RELL1, RELT, RET, RETN, RFESD, RFK, RFNG, RFXAP, RGMA, RGMB, RGS18, RGS19, RGS8, RHOA, RHPN2, RIC3, RIDA, RIGI, RLBP1, RMDN1, RNASE1, RNASE2, RNASE3, RNASE4, RNASE6, RNF128, RNF13, RNF8, RNPEP, ROR1, RPE, RPIA, RPL30, RPN1, RPRD1A, RPS27A, RPS3, RPS3A, RPS4X, RPS6KA6, RPS7, RPSA, RRM1, RRM2B, RSPO3, RSPO4, RTN4R, RUNX3, S100A11, S100A12, S100A13, S100A4, S100A5, S100A6, S100A7, S100A9, SAA1, SAP18, SCARA5, SCARF1, SCARF2, SCG3, SCIN, SCMH1, SCP2D1, SCUBE1, SEC11C, SEC13, SECTM1, SEL1L2, SELE, SELENOS, SELL, SELP, SELPLG, SEMA3A, SEMA3B, SEMA3C, SEMA3E, SEMA3G, SEMA4C, SEMA4D, SEMA5A, SEMA6A, SEMG1, SEMG2, SEPHS1, SEPTIN10, SERAC1, SERPINA1, SERPINA10, SERPINA11, SERPINA12, SERPINA3, SERPINA4, SERPINA9, SERPIND1, SERPINE1, SERPINE2, SERPINF1, SERPINF2, SERPING1, SF1, SFRP2, SFRP4, SFTPB, SFTPD, SGCB, SH2D1A, SH3BP2, SHANK3, SHBG, SHC1, SHISA3, SHMT1, SIGIRR, SIGLEC10, SIGLEC11, SIGLEC12, SIGLEC14, SIGLEC6, SIGLEC7, SIGLEC8, SIGLEC9, SIRPA, SIRPB1, SIRPB2, SIRPG, SIRT2, SIRT5, SKIL, SLAMF7, SLC14A2, SLC22A16, SLC27A2, SLC35G2, SLC5A8, SLC6A14, SLC9B2, SLITRK3, SLURP1, SMAD2, SMAD4, SMAP1, SMC3, SMIM9, SMOC1, SMPD1, SMPDL3A, SMR3A, SNAP25, SNCA, SNRPA, SNRPF, SNU13, SOCS3, SOD3, SPACA3, SPACA7, SPARC, SPARCL1, SPATA20, SPG21, SPINK1, SPINK2, SPINK5, SPINK6, SPINT1, SPINT2, SPINT3, SPOCK1, SPOCK2, SPOCK3, SPON1, SPON2, SPRING1, SPTAN1, SRL, SRSF7, SSMEM1, SSU72, ST3GAL1, ST3GAL6, ST6GALNAC1, ST6GALNAC2, ST6GALNAC3, ST6GALNAC6, STAB2, STAR, STAT1, STAT3, STAT6, STAU1, STAU2, STIM1, STK16, STK17B, STMN2, STMN3, STMN4, STOM, STX10, STX1A, STX2, STX7, STX8, SULF2, SULT1E1, SULT2A1, SUMF1, SUMO3, SUN3, SURF1, SUSD2, SVEP1, SWAP70, SYNCRIP, SYNE2, SYT11, SYTL4, TAC1, TAPBPL, TAX1BP3, TBCA, TCN1, TCN2, TEK, TEPSIN, TEX29, TF, TFF1, TFPI, TFRC, TGFB1, TGFB3, TGFBI, THBS2, THBS4, THSD1, THYN1, TIE1, TIGAR, TIMP1, TIMP2, TIMP3, TIMP4, TIRAP, TKT, TLL1, TLN2, TMED10, TMEM106B, TMEM132A, TMEM132B, TMEM132C, TMEM132D, TMEM190, TMEM230, TMEM59L, TMEM87B, TMIE, TMPO, TMPRSS11D, TNC, TNFAIP6, TNFRSF10B, TNFRSF11A, TNFRSF11B, TNFRSF19, TNFRSF1B, TNFRSF6B, TNFSF11, TNFSF14, TNFSF8, TNNI3, TNS2, TOLLIP, TOM1L1, TOR1AIP1, TP53, TP53I11, TPI1, TPM2, TPPP2, TPSG1, TPST1, TPST2, TPT1, TRA2B, TREM1, TREM2, TREML1, TREML2, TREML4, TSNARE1, TST, TTL, TXLNA, TXNDC12, TXNDC15, TXNDC5, TXNRD1, TYK2, TYMP, TYRO3, UBASH3B, UBB, UBE2D4, UBE2I, UBE2N, UBL4A, UBQLN4, UCMA, UFC1, UFM1, UGT1A6, UGT2A1, ULBP3, UNC5C, UNC5D, UNC93B1, UPK3BL1, UROS, USP21, USP8, UST, UXS1, VAPA, VARS1, VAV1, VCAM1, VCY, VEGFA, VEGFC, VIT, VPS29, VPS4A, VPS4B, VSIG2, VSIR, VTI1B, VTN, VWA2, VWC2, VWF, WARS1, WDR1, WFDC1, WFDC3, WFDC5, WFIKKN1, WFIKKN2, WSCD2, XCL1, XG, XPNPEP2, XRCC4, XXYLT1, YBX2, YWHAZ, ZAP70, ZG16B, ZNF175, ZNF18, ZNF276, ZP4
Column: Table_2.csv--Unnamed_3

Paper: PMC11069303 (part 1 of 2)
